Paper: PMC6063347
Gene lists read by software from the paper's tables and supplementary files (Rummagene). Names were converted to human gene symbols, whatever the organism studied; row order is not kept.

Column: 204_2018_2250_MOESM2_ESM.xlsx-Supplemental_Table_2-Supplemental_Table_S2_Significantly_changed_genes_on_day_8_after_24_h_exposure_to_100_nM_rotenone_FC_1_5_p_0_01
Caption: Supplementary material 2 (XLSX 347 KB)
Genes (667): ABCG8, ABRAXAS1, ABTB3, ACKR1, ACOT1, ACOT13, ACSS2, ACTA1, ADA, ADAMTS10, ADAT3, ADGRB3, ADGRG2, ADH1C, ADIG, ADIRF, ADORA2B, AGAP3, AGER, AGTRAP, ALDH8A1, ALDOB, ALDOC, AMER3, AMH, ANGPTL2, ANKRD35, ANKRD37, ANKRD44, ANO5, ANTXR1, ANXA4, AP1G2, APC, ARAP2, ARHGAP45, ARHGAP8, ARMS2, ARPP21, ARRDC4, ARSG, ARVCF, ATP13A4, ATP5F1E, ATRAID, B3GALT2, B9D2, BCHE, BCL11B, BCL2L10, BDKRB2, BEND6, BEST4, BGLAP, BLVRB, BMP3, BMP4, BMP5, BNC2, BNIP5, BRINP1, BRINP2, BRINP3, BTN3A2, C10orf143, C11orf96, C1QL4, C20orf141, C2orf81, C4orf17, C8orf89, CABP2, CABP7, CACHD1, CACNA2D2, CACNG1, CAMK2D, CAMK2N1, CAPN8, CASR, CATSPERQ, CCAR1, CCDC157, CCDC169, CCDC89, CCK, CCL27, CCNB1IP1, CCNB3, CD109, CD200, CD300LD, CD36, CD40LG, CD59, CDC25A, CDC42EP1, CDC42EP3, CDH10, CDH18, CDH3, CDH9, CEBPB, CELF4, CEMIP2, CERK, CFAP119, CFAP184, CFAP206, CFAP52, CFAP61, CHPT1, CILP2, CIT, CLCNKB, CLEC4G, CNGA4, CNN2, COL23A1, COL2A1, COL5A2, COLEC11, COX19, COX8C, CPEB1, CPT1A, CR1L, CREB1, CREB5, CROT, CRYBA1, CTSF, CTTNBP2, CTXN3, CUX2, CYLC1, CYP27B1, CYP3A7, CYTIP, DBH, DCLK3, DCT, DCXR, DDX17, DDX5, DEFB103A, DHCR7, DHRS13, DHRS2, DHRS7C, DLK1, DLX2, DNAJC22, DNALI1, DOC2B, DOK3, DRC2, DRGX, DSC3, DSE, DUSP16, DUSP26, DUSP6, DVL1, ECEL1, ECM2, EFHC1, EGFL6, EGFLAM, EHBP1L1, EID1, EIF5, ELFN2, ELK3, ELOA2, ELOB, ELP1, EMP2, ENDOD1, ENHO, ENTREP1, EPAS1, EPCIP, EPDR1, ERCC2, ERP44, ESPNL, ESRRB, ETNK1, ETS2, EWSR1, EXTL1, FABP3, FAM131C, FAM171B, FAM181B, FAM43B, FAT1, FBXL14, FBXO27, FBXO47, FBXO5, FBXO9, FDFT1, FGF19, FHL2, FIGN, FLRT2, FLRT3, FMN2, FOXD4, FOXJ1, FOXP2, FOXP3, FRAT1, FREY1, FRMPD2, FSTL5, FTCD, FZD3, FZD7, GAGE2B, GAL, GAL3ST4, GALR1, GANC, GAREM1, GAS1, GAS2L3, GCHFR, GDAP1, GDF15, GFRA2, GHDC, GJC3, GNA14, GNAT3, GON7, GPR39, GRIN3B, GRM2, GRXCR1, GSG1L, GTF2H5, GUCA1C, GYG1, H1-3, H2AB3, H2AC20, H2BC21, HBP1, HBQ1, HCFC1, HDAC2, HECW1, HES2, HES5, HEXB, HEY1, HNRNPM, HRK, HS3ST1, HSD17B14, HSD17B6, HSD3B7, HSPA12A, HSPB8, HTR3E, HTR5A, HYI, IER5, IFI27L2, IFT22, IGFN1, IGSF10, IGSF21, IL10RA, IL11, IL12B, INAVA, INF2, ING3, INTS6L, INTU, IPO9, IRAK1, IRGC, IRX3, ISG15, ISL2, ISM1, ITGA10, ITGA3, JUND, KCND2, KCNIP4, KCNJ8, KCNK10, KCNS1, KIAA1549L, KLF10, KLHL4, KLK1, KLK15, KLKB1, KRT31, KRT33A, KRT34, KRTAP2-3, KYNU, LARGE1, LCN15, LCP1, LDHB, LDHD, LDLRAD4, LEFTY1, LGALSL, LGR6, LHX2, LHX9, LIAT1, LIMD2, LINGO3, LITAF, LMO1, LMO3, LPP, LRBA, LRFN5, LRRC36, LRRC3B, LRRC66, LRRC8A, LRRN3, LRRN4CL, LRTM2, LSS, LY6G5C, LYPD1, MANBA, MAP4K2, MBNL2, MC1R, MCAM, MED10, MESP1, MEST, METRNL, METTL27, MFNG, MFSD6, MGAT4C, MICOS13, MLC1, MMP23B, MND1, MPC1L, MPST, MPZL3, MS4A12, MSH5, MT-ATP6, MT-CYB, MT-ND2, MTERF1, MTG1, MTHFD1, MUC1, MUCL3, MVP, MXD4, MXRA8, MYH7B, MYOM3, NAGPA, NCAM2, NCAPD3, NCAPG, NCOA5, NCOR2, NCR3LG1, NDUFV3, NECAB2, NEDD9, NEUROG1, NGB, NHLH1, NIM1K, NINJ1, NIT2, NKD2, NME9, NPAS1, NPC2, NPM3, NPPC, NPTX2, NPY5R, NRGN, NRXN1, NTN1, NTRK3, NUDT7, NUPR2, NXPH3, NXPH4, OBSL1, ODC1, OGA, OLFML3, OPCML, OR1F1, OR1G1, OR56A1, OTOF, PAK5, PALM3, PCBD1, PCBP3, PCDH10, PCDH11Y, PCDH17, PCDH18, PCDH20, PCDH8, PCP4, PCYT2, PDE10A, PDGFA, PDRG1, PDZRN4, PELI1, PENK, PFKP, PGAP6, PGBD2, PGM1, PHGDH, PHGR1, PIM2, PIP5KL1, PITX2, PIWIL4, PKN1, PKN3, PLAAT3, PLEKHB1, PLEKHG3, PLEKHG7, PLIN4, PLXNC1, PMF1-BGLAP, PNRC1, POLA1, PON2, POPDC2, POU2F1, POU3F2, POU3F4, PPAN-P2RY11, PPIL6, PPM1H, PPP1R10, PPP1R16A, PPP1R27, PPP1R2B, PPP1R3B, PRICKLE1, PRKCB, PRMT2IP, PRMT8, PROM1, PRR19, PRR5-ARHGAP8, PRRG1, PRSS48, PRSS56, PSMB10, PSPN, PTPN3, PTPN7, PTPRO, PTPRR, PUSL1, PYGL, QRICH2, R3HDM2, RAB36, RAB37, RABGGTB, RAD52, RADX, RAET1E, RALYL, RAPGEF1, RARRES2, RBM14-RBM4, RBM25, RBM26, RDH5, RECQL4, RFFL, RFLNB, RGL1, RHBDF1, RHPN1, RILPL1, RIPK1, RNASEH2C, RNF125, RNF182, RNF186, RPL27A, RSPH4A, RSPO3, RTL8B, RTP1, RXRG, RYR2, SACK1H, SALL1, SAMD5, SCG2, SCML4, SCN1A, SDHAF4, SDIM1, SEL1L, SEL1L3, SEMA3A, SEMA3B, SEMA3D, SEMA5B, SERPINI1, SEZ6L, SFR1, SFXN4, SGK1, SHC3, SKIDA1, SLC10A4, SLC12A4, SLC12A7, SLC16A14, SLC16A5, SLC16A6, SLC24A4, SLC25A37, SLC29A1, SLC29A2, SLC2A4RG, SLC39A4, SLC6A13, SLC6A9, SLC7A6, SLC9A9, SLCO1C1, SLITRK1, SLITRK3, SMARCA2, SMIM18, SOHLH1, SORL1, SOX12, SOX5, SPACA9, SPESP1, SPMIP6, SPRY1, SPRY4, SRSF10, SRSF2, SRSF3, SSC4D, ST6GALNAC4, ST8SIA3, STAC2, STAT5A, STS, STX3, SULF1, SULF2, SYNPR, SYT6, TAMM41, TBC1D2, TCIRG1, TEAD3, TESK2, TGFB1I1, TGFBR2, THAP8, THBS2, TIGAR, TIGD3, TIMP1, TM4SF19, TMC6, TMEM120A, TMEM176A, TMEM190, TMEM255A, TMEM256, TMEM31, TMEM52, TMEM54, TMEM88, TMIE, TNC, TNFAIP3, TPCN1, TRA2A, TRABD2B, TRAIP, TRAPPC6A, TRIM47, TRIM58, TRO, TRPC4, TSNAXIP1, TSPO, TSPYL4, TTC7B, TTYH2, TUBB4A, TXNDC2, TXNIP, TXNL4B, TYRP1, UAP1L1, UBASH3B, UBTF, UCN2, UPF1, UPP2, UQCC2, USB1, USH1C, VCAN, VCP, VEGFC, VEPH1, VGF, VSNL1, WFDC1, WLS, WSCD1, YTHDC1, ZBED6, ZCWPW1, ZFP3, ZFP36, ZIC4, ZNF140, ZNF207, ZNF281, ZNF304, ZNF326, ZNF462, ZNF547, ZNF581, ZP3, ZPR1, ZSWIM5, ZSWIM7, ZYX

Column: 204_2018_2250_MOESM2_ESM.xlsx-Supplemental_Table_4-Supplemental_Table_S4_Significantly_changed_genes_on_day_8_after_12_h_exposure_to_50_nM_rotenone_FC_1_5_p_0_01
Caption: Supplementary material 2 (XLSX 347 KB)
Genes (396): AASS, ABCG8, ACKR1, ACTA1, ADAT3, ADIRF, AKAP3, AKR1D1, ALDH1L2, ALDOB, ALKAL2, AMH, AMIGO3, ANGPTL2, ANKFN1, ANKRD24, ANKRD35, ANKRD37, ANTXR1, APOBEC4, APOL5, ARHGAP45, ARHGAP8, ARRDC4, ASB2, ASIP, AVIL, BAAT, BCL2L10, BDKRB2, BDNF, BGLAP, BMP3, BMP4, BMP5, BRINP3, C10orf143, C11orf96, C1QL4, C20orf203, C2orf81, C3orf62, C5orf58, C8orf89, CA3, CACHD1, CACNA1H, CACNG1, CAMK2N1, CATSPER1, CATSPERQ, CBFA2T3, CBR3, CCDC157, CCDC169, CCL26, CCL27, CD40LG, CD59, CDC25A, CDC42EP1, CDH3, CEACAM6, CEMIP2, CEP43, CES5A, CFAP119, CFAP184, CFAP52, CHAC1, CHADL, CHST8, CLBA1, CMKLR1, CNN2, COBLL1, COL23A1, COL2A1, COL5A2, COLEC11, COX19, CPNE1, CREB5, CRTAC1, CYP27C1, CYSRT1, DDX17, DDX5, DENND2D, DGCR2, DGCR8, DHRS2, DLK1, DNAJC22, DOC2B, DOCK2, DOK3, DOK4, DSE, DUSP16, DVL1, ECEL1, ECRG4, EFHC1, EGFL6, EGR1, EIF5, ELFN2, ELOB, ELP1, ELP2, ENDOD1, EPCIP, ERCC2, EXTL1, FABP12, FABP3, FAM131C, FAM149A, FASTKD5, FAT1, FBXL14, FBXO9, FBXW12, FGF2, FHL2, FMN2, FOXD4, FOXJ1, FOXP2, FREY1, FTCD, FYCO1, GADL1, GALNT15, GALNT18, GALR1, GAS1, GDF15, GNB4, GPCPD1, GPR39, GPRASP1, GPRIN2, GRB10, GSDMB, GTF2H5, GTF2IRD1, H1-2, H1-3, H2BC21, HBQ1, HCAR2, HCFC1, HCK, HDAC10, HECW1, HEXB, HHIPL2, HK2, HLF, HNRNPM, HRK, HS3ST1, HSD17B14, HSF1, HSPA12B, HSPA1B, HSPA8, HTR5A, HTR7, IDH1, IGSF21, IL10RA, IL11, IL17B, IL3RA, IPO9, ITGA10, JDP2, KAZALD1, KCNE2, KCNIP1, KCNIP4, KCNJ11, KCNJ8, KCNMB2, KCNQ4, KCTD10, KDM4A, KHDRBS2, KLF10, KLF5, KLHL4, KLK14, KRT31, KRT33A, KRT34, KRTAP19-7, KRTAP2-3, LARGE1, LCN15, LCP1, LDLRAD4, LECT2, LEFTY1, LGALS16, LHX9, LIAT1, LIMD2, LINC02210-CRHR1, LMO1, LMO3, LRBA, LRRC34, LRRC36, LRRC66, LRRC8A, LRRN3, LRRN4CL, LY6G5C, MAN1A1, MAP1A, MAP4K2, MASTL, MC1R, MCAM, MED31, METRNL, MFNG, MFSD6, MLXIP, MND1, MT-ATP6, MT-CYB, MT-ND1, MT-ND2, MT-ND3, MTFR2, MTG1, MTSS2, MUCL1, MUCL3, MYD88, MYH7B, MYO1H, MYOZ2, NAGPA, NAT14, NBPF12, NCOA5, NCOR2, NCR3LG1, NKD2, NMNAT3, NPPC, NPTX2, NPY5R, NRP1, NSUN7, NUDT18, NWD2, ODC1, OGA, OR12D2, OR52A5, OR5B12, OTOP3, PALM3, PCDH20, PCDH8, PCSK1, PDE10A, PDK4, PDZRN4, PEAR1, PENK, PHGDH, PHGR1, PID1, PIM2, PIWIL4, PKIB, PLAAT3, PLGRKT, PMF1-BGLAP, PNN, PNRC1, POLA1, PON2, POPDC2, PPP1R10, PPP1R1B, PRMT2IP, PRR22, PRR5-ARHGAP8, PRSS27, PRSS48, PRSS56, PSAT1, PSMA8, PSMB10, PTPRCAP, PTPRO, PUSL1, QRICH2, RAB25, RAB27B, RAB36, RAD50, RALYL, RDH5, RHBDF1, RHBDF2, RILPL1, RLBP1, RNF125, RPL27A, RSAD1, RSPH4A, RSPO3, RTP1, SAA2, SACK1H, SCG2, SCML4, SDHAF4, SDIM1, SEMA3A, SEMA5B, SESN2, SFPQ, SGO2, SH2D2A, SHC3, SKIDA1, SLC12A4, SLC16A14, SLC16A6, SLC16A9, SLC25A37, SLC2A4RG, SLC60A1, SLC7A6, SNTG2, SORL1, SOX8, SPMIP6, SPRY1, SQOR, SRSF3, STAC2, STAT5A, STX3, TACC3, TBC1D16, TBC1D2, TCP11, TECTB, THBS2, THBS4, TIGAR, TIGD3, TLR9, TM4SF19, TNC, TNFAIP3, TRAPPC6A, TRIM72, TRO, TUBB4A, TUBB4B, TXNIP, TXNL4B, UAP1L1, UBXN4, UNC5B, UQCC2, USB1, USH1C, VGF, VWA5A, WSCD1, YTHDC1, ZBTB2, ZFAND2B, ZFR2, ZIC4, ZNF207, ZNF304, ZNF326, ZNF547, ZNF552, ZNF581, ZP3, ZPR1

Column: 204_2018_2250_MOESM2_ESM.xlsx-Supplemental_Table_6-Supplemental_Table_S6_Significantly_changed_genes_on_day_8_after_24_h_exposure_to_50_nM_rotenone_FC_1_5_p_0_01
Caption: Supplementary material 2 (XLSX 347 KB)
Genes (553): AANAT, AASS, ABCA1, ABCG8, ABRAXAS1, ABTB3, ACAT2, ACKR1, ACOT13, ACSF2, ACSL5, ACSS2, ACTA1, ACTA2, ACVRL1, ACYP1, ADA, ADAMTS10, ADAT3, ADGRB3, ADGRG4, ADH1C, ADIRF, ADPRH, AGT, ALDH1L2, ALDH8A1, ALKAL2, AMH, AMIGO3, ANGPTL2, ANKRD24, ANKRD37, ANKRD65, ANTXR1, ANXA4, AP1G2, AP2A2, APC, ARHGAP45, ARHGAP8, ARRDC4, ARSG, ATRAID, B4GALT6, B9D2, BATF3, BCAS3, BDKRB2, BEND6, BGLAP, BLVRB, BMP4, BMP5, BNC2, BRINP2, BRINP3, BTN3A2, C10orf143, C11orf96, C1QL4, C20orf141, C20orf203, C2orf66, C2orf81, CABP1, CABP2, CABP7, CACNG1, CALN1, CAMK2N1, CAPN8, CARD18, CATSPERQ, CBLN2, CCDC157, CCDC169, CCDC187, CCL27, CCL3L3, CCNB1IP1, CCNB3, CD200, CD40LG, CDC25A, CDC42EP1, CDH18, CDH3, CDH9, CDK6, CEBPB, CELF4, CFAP119, CFAP184, CFAP52, CHAC1, CHPT1, CILP2, CIT, CLBA1, CLEC2L, CLEC4G, CMC4, CNFN, CNGA4, CNN2, COBLL1, COL23A1, COL5A2, CORO1A, COX17, COX19, COX8C, CPEB1, CPLX3, CPS1, CR1L, CREB3L3, CTSF, CTXN3, CXADR, CYB5D2, DBNL, DCDC2, DCT, DCXR, DDX17, DDX5, DEFB115, DHCR7, DHRS2, DIRAS2, DLK1, DMRTC1, DNAJC22, DOCK6, DOK3, DRAM1, DRGX, DUSP16, ECEL1, EFHC1, EGFL6, EGFLAM, EGR1, EGR2, EHBP1L1, EIF5, ELAVL4, ELFN2, ELOA2, ELOB, ELP1, EMP2, ENDOD1, EPCIP, EPDR1, ERCC2, ESPNL, ETNK1, EVC, EWSR1, F3, FABP3, FABP7, FAM131C, FAM162A, FAM171B, FAM181B, FAM187B, FAM229A, FAM32A, FAT1, FBXL14, FBXO27, FBXO9, FDFT1, FERMT3, FGFR3, FHL2, FKBP11, FOXD4, FOXJ1, FOXS1, FRAT1, FRMPD2, FTCD, FXR2, FXYD7, FYCO1, GAL, GAL3ST1, GALR1, GANC, GAREM1, GAS1, GBA1, GBP3, GBP5, GDAP1, GDF15, GDF3, GHDC, GJC3, GLYCTK, GNAT3, GPR39, GPR50, GRIK4, GRIN3B, GRXCR1, GSTM3, GTF2H5, H1-3, H2BC21, HBQ1, HCK, HECW1, HES2, HEXA, HEXB, HHIPL2, HK2, HMOX1, HNRNPM, HRK, HS3ST1, HSD17B14, HSD3B7, HTR5A, HTR7, IFI27L2, IGSF21, IL10RA, IL11, IL17B, INAVA, INTU, IPO9, ISG15, ISL2, ISLR2, ITGA10, ITIH1, ITPRID2, IZUMO4, KCND2, KCNIP2, KCNIP4, KCNJ8, KCNK10, KIAA1549L, KLHL4, KLK1, KLK15, LANCL2, LCN15, LCP1, LDHD, LDLRAD4, LGR6, LHX2, LHX9, LIAT1, LIMD2, LINGO3, LITAF, LLGL2, LMO1, LMO3, LRFN5, LRRC36, LRRC66, LRRC8A, LRRCC1, LRRN3, LRRN4CL, LRTM2, LSS, LY6G5C, LYPD1, LYPD3, MAGED1, MAGED4B, MAP4K2, MATN1, MBNL2, MC1R, MCAM, MEST, MFNG, MGAT4C, MICOS13, MLANA, MMP16, MMP23B, MOK, MT2A, MTG1, MTHFD1, MUCL3, MVP, MXD4, MYD88, MYH7B, MYOM3, MYOZ2, NAALADL1, NAGPA, NCAPG, NCOR2, NCR3LG1, NECAB2, NEUROD2, NGB, NGFR, NHLH1, NIM1K, NIT2, NKD2, NME9, NOCT, NOTCH2, NPC2, NPM3, NPPC, NPTX2, NRGN, NTN1, NTRK3, NUDT7, NUPR2, NXPH3, OBSL1, ODC1, OGA, OLFML3, OR5A1, OSBPL3, OTOF, OXCT1, PALM3, PAQR5, PCDH10, PCDH11Y, PCDH8, PCDHA6, PCDHB7, PCSK1N, PCYT2, PDE10A, PDGFA, PDK4, PDRG1, PDZRN4, PENK, PFKP, PGAP6, PGM1, PHGDH, PHGR1, PID1, PIM2, PIR, PKN3, PLA2G3, PLAAT3, PLEKHB1, PLEKHG3, PLGRKT, PLP1, PLXNB1, PNRC1, POLI, PON2, POPDC2, POU3F4, PPAN-P2RY11, PPARGC1B, PPIL6, PPP1R16A, PPP1R27, PRMT2IP, PRMT8, PROM1, PRR5-ARHGAP8, PRSS27, PRSS56, PSMA8, PSMB10, PSPN, PTK6, PTPN3, PTPRCAP, PTPRO, PXDNL, QRICH2, R3HDM2, RAB36, RAB37, RAB4A, RABGGTB, RADX, RALYL, RASGEF1B, RASSF7, RBM14-RBM4, RDH5, RDM1, RECQL4, RELN, RFFL, RFLNB, RHBDD2, RHBDF1, RHOQ, RILPL1, RNASEH2C, RND1, RNF125, RPL27A, RSPH4A, RSPO3, RTP1, RUBCNL, RXRA, SAMD5, SCGB1C1, SCML4, SDIM1, SELENOM, SEMA3D, SEMA4B, SEZ6L, SFR1, SFRP1, SFXN4, SGK1, SHC3, SLC12A4, SLC16A14, SLC16A3, SLC16A6, SLC16A9, SLC25A18, SLC25A37, SLC2A4RG, SLC32A1, SLC39A4, SLC7A6, SLC9A9, SLITRK3, SMG9, SMIM1, SMIM18, SNTG2, SOCS1, SORBS1, SORL1, SOX12, SOX8, SPACA9, SPMIP6, SPRY1, SQLE, SRSF2, SRSF3, SSC4D, ST8SIA3, STAC2, STARD4, STAT5A, STX3, SULF1, SYBU, SYNPR, SYT5, SYT6, TAFA2, TAMM41, TAS1R1, TBC1D2, TCIRG1, TEAD3, TFAP2E, THBS2, THBS4, TIGAR, TIMD4, TMC6, TMEM115, TMEM120A, TMEM176A, TMEM190, TMEM256, TMEM31, TMEM52, TMEM54, TMEM88, TMIE, TNC, TNFAIP3, TNFRSF10D, TPCN1, TPGS1, TPM2, TRAIP, TRAPPC6A, TRH, TRHDE, TRIM47, TRIM58, TRO, TRPC4, TSNAXIP1, TSPAN15, TSPO, TTC7B, TTLL11, TXNIP, TXNL4B, TZMP1, UAP1L1, UBE2E1, UBTF, UGT2B28, UNC5B, UQCC2, UQCC5, USH1C, USP51, VAMP8, VCAN, VCP, VEGFC, VN1R4, VWA5A, VWC2L, VXN, WSCD1, WWC1, YBX3, YTHDC1, ZCWPW1, ZFP36, ZIC4, ZNF207, ZNF282, ZNF326, ZNF446, ZNF547, ZNF552, ZSWIM7
